Gene lists read by software from the paper's tables and supplementary files (Rummagene). Names were converted to human gene symbols, whatever the organism studied; row order is not kept.

Genes (17): AEBP1 AZU1 CEACAM6 COL9A3 CTSG DEFA1 DEFA1B ERG GSTM3 INHBA LCN2 NRCAM PCDHGB6 PLD4 PNMA8B RBPMS2 SOX8
Column: tjg-34-4-394.nxml--Symbol
Caption: top 10 up- and downregulated DEmRNAs and DElncRNAs and all DEcircRNAs are summarized in **Tables 1**  Top 10 Up- and down Regulated DEmRNAs in reHCCCOL9A3RBPMS2INHBACTSGLCN2DEFA1BDEFA1ERGCEACAM6AZU1NRCAMBNIP3P10PCDHGB6GSTM3SOX8AEBP1PLD4AL445523.1PNMA8BMKRN4P

Paper: PMC10210633
